Paper: PMC5983561
Gene lists read by software from the paper's tables and supplementary files (Rummagene). Names were converted to human gene symbols, whatever the organism studied; row order is not kept.

Column: pone.0197459.s009.xlsx-Sheet1-Unnamed_6
Caption: tLN tissue (list of selected genes in Tables 1 and 2 and S2 and **S3**)  Differentially expressed genes in SAO+ tLN tissue.(XLSX)  Click here for additional data file
Genes (19): DIAPH1, RAB3IL1, FMNL3, SPN, ZNF689, ABCB9, MYO9B, ERLEC1, SEMA4A, ARHGAP27, IGFBP2, TREM1, MAN1C1, ITGAD, PTX3, WIPI1, SMTN, ANKRD1, LDLRAP1

Column: pone.0197459.s007.docx-0-Table_S1_Animal_signalment_and_quality_of_RNA_extracted_from_BM_BM_RIN_and_tLN_LN_RIN_for_SAO_and_Control_horses_7
Caption: and tLNs, were collected post mortem from sex and age-matched SAO+ and SAO- horses (**S1 Table**)  Horses information.Animal signalment and quality of RNA extracted from BM (BM RIN) and tLN (LN RIN) for SAO+ and Control horses.(DOCX)  Click here for additional data file
Genes (7): C5, C3, C7, C6, C2, C4A, C9
